Paper: PMC12363045
Source: Rummagene, which extracts columns of genes from supplementary tables. Genes are given as human symbols even where the study used another organism, and not in the table's order.

Column: 12864_2025_11814_MOESM1_ESM.docx-1-Gene_symbol
Genes (5): BPNT1 TST PAPSS2 SELENBP1 MPST

Column: 12864_2025_11814_MOESM1_ESM.docx-2-Gene_symbol
Genes (15): PEAK1 NFAT5 CSK EXPH5 TERF2 WWP2 GUCY1A2 HAS3 CSPG4 PSTPIP1 SEMA7A NQO1 NOB1 EMCN PSMD7
